Paper: PMC12044652
Gene lists read by software from the paper's tables and supplementary files (Rummagene). Names were converted to human gene symbols, whatever the organism studied; row order is not kept.

Column: CAS-116-1392.nxml-TABLE_1-Gene_name
Genes (57): ADAMTS6, ALOX5AP, ANTXR2, ANXA3, BAZ1A, CACNB4, CACNG8, CAP2, CDC25A, CDK14, CFL2, CHI3L2, COL4A6, CPNE5, CREB5, CRISPLD2, CTSS, ELOVL2, EMILIN2, FGF1, GFPT2, GLI2, GLIS3, GRIK1, IGFN1, IL15RA, IL1A, ITGAM, KCNMA1, KIAA1549L, LSAMP, MAGEE1, MYH15, NPR3, NPTX1, PDCD1LG2, PHLDB2, PLCL2, PNP, PPP1R1C, PTCHD1, RAB3B, SAA1, SLC25A21, SLC4A7, STXBP6, SUSD4, SUSD5, TCN1, TNFAIP3, TRNT1, TTC28, TUBB6, VNN1, VSTM1, WDFY2, WT1

Column: CAS-116-1392-s001.xlsx-PC9-DTEPs_H1975-DTEPs絞り込み-Unnamed_7
Genes (11): BRAF, CHRNA3, EGFR, ERBB2, ERCC6, IRF1, KRAS, MPO, PIK3CA, PPP2R1B, PRKN
